Paper: PMC6977636
Source: Rummagene, which extracts columns of genes from supplementary tables. Genes are given as human symbols even where the study used another organism, and not in the table's order.

Column: medscimonit-26-e918281.nxml--Gene_symbol
Caption: Jetset best probe set and the probe IDs for each gene are shown in **Table 1**  Top 10 hub genes by intersection of 12 algorithmsMKI67FOXM1GAPDHKITIGF1CCNB2CDKN2ACXCR4ICAM1CXCL10
Genes (10): CXCR4, CDKN2A, ICAM1, CCNB2, GAPDH, KIT, CXCL10, FOXM1, IGF1, MKI67
